Gene lists read by software from the paper's tables and supplementary files (Rummagene). Names were converted to human gene symbols, whatever the organism studied; row order is not kept.

Genes (6): ATP5F1A CD44 GANAB HSP90AA1 LMNA VIM
Column: v1.xml-Table_2-Genename

Paper: PMC6203615
